Paper: PMC4452854
Gene lists read by software from the paper's tables and supplementary files (Rummagene). Names were converted to human gene symbols, whatever the organism studied; row order is not kept.

Column: DM2015-694120.pdf-4-SAA1
Genes (15): ITIH3 C9 CP ITIH4 FN1 SERPINA1 GC LRG1 SERPINC1 AZGP1 CLU C5 APCS CFB A1BG

Column: DM2015-694120.pdf-8-Unnamed_0
Genes (8): APCS CFB A1BG ITIH3 CLU AZGP1 C5 SERPINC1

Column: DM2015-694120.pdf-10-AFM
Genes (11): HRG RBP4 APOA2 TF PON1 APOA1 SERPINA4 ITIH2 GSN AHSG A2M
